Paper: PMC8702253
Source: Rummagene, which extracts columns of genes from supplementary tables. Genes are given as human symbols even where the study used another organism, and not in the table's order.

Column: medi-100-e27112.nxml--Proteins
Caption: and hub genes are selected for the molecular docking experiment. Simultaneously, since ACE2 and **3**  Information on molecular dockingIL6VEGFATNFIL10ACE23CLpro
Genes (5): VEGFA, IL10, TNF, ACE2, IL6
